Source: Rummagene, which extracts columns of genes from supplementary tables. Genes are given as human symbols even where the study used another organism, and not in the table's order.

Genes (5): NCKAP1 SLC2A1 SLC3A2 RAC1 WASF2
Column: Supplementary_Data2.pdf-6-Gene

Paper: PMC11706340
